Paper: PMC11508090
Gene lists read by software from the paper's tables and supplementary files (Rummagene). Names were converted to human gene symbols, whatever the organism studied; row order is not kept.

Column: pgen.1011432.s010.xlsx-Zip2_TI__vs_no_TI-Unnamed_1
Genes (15): ADARB1 CDK9 HFM1 HSF1 KRI1 MAU2 MEIKIN MSH5 NET1 PIF1 PIKFYVE RBPJ RIMS4 RPL28 SLC39A1
